Paper: PMC6299095
Gene lists read by software from the paper's tables and supplementary files (Rummagene). Names were converted to human gene symbols, whatever the organism studied; row order is not kept.

Column: 41389_2018_108_MOESM4_ESM.xlsx-T47D-TRPS1_peak-gene_symbol
Caption: cells with antibodies against TRPS1 (Fig. 1a and the peaks shown in Supplementary Table **1)**  Supplementary Table 1
Genes (1147): ABCA12 ABCA4 ABCC11 ABCC5 ABCF3 ABHD10 ABHD11 ABHD12B ABI3 ABT1 ACAP2 ACBD4 ACOT4 ACOT9 ACOX2 ACP2 ACP4 ACSBG2 ACSS1 ACSS2 ACTB ACTR1A ACTR2 ACTR3C ACTRT3 ADAMTS15 ADCY7 ADCY9 ADGRB3 ADGRE1 ADGRF5 ADGRL4 AFF3 AGBL2 AGR3 AHCY AHNAK AKAP6 AKAP8L AKIRIN1 ALCAM ALDH2 ALG10 ALG10B ALKAL2 ALKBH1 ALOX15B ALPP AMFR AMN1 AMOTL1 AMZ1 ANGPT1 ANK3 ANKFN1 ANKFY1 ANKRD30B AP2A1 AP2S1 APBB2 APLP2 APMAP ARFGAP2 ARHGAP12 ARHGAP15 ARHGAP21 ARHGAP32 ARHGEF1 ARHGEF12 ARHGEF37 ARID1A ARPC5 ARRB1 ARRDC3 ARRDC4 ARSK ASCC2 ASNSD1 ASTN2 ASXL1 ATAD3A ATF1 ATG2A ATG2B ATL2 ATP10D ATP11B ATP5F1B ATP6V1D ATP7B ATXN7L1 B3GNT4 BAD BARX2 BBIP1 BBS9 BCHE BCL2A1 BCL2L1 BCL2L13 BCL3 BCL9L BFSP2 BICRA BIRC2 BLM BMP5 BMP7 BORCS6 BRWD3 BTC BTG2 BZW2 C14orf132 C17orf75 C19orf81 C1QTNF5 C1orf105 C2CD2L C2CD4C C2CD5 CA10 CABLES1 CABYR CACNA1D CACNA2D1 CACNA2D3 CALM2 CAMSAP3 CAP1 CAP2 CAPN1 CARD11 CARS2 CASZ1 CBR4 CCDC152 CCDC174 CCDC177 CCDC178 CCDC25 CCDC3 CCDC62 CCDC85C CCDC90B CCDC97 CCL28 CCN6 CCNG1 CCNG2 CCSER1 CCT6A CCT6B CD3E CD8A CD99L2 CDC20B CDC42 CDC42BPG CDC50B CDCA3 CDH9 CDIN1 CDK5RAP2 CDKN2AIP CDYL2 CEBPD CENPF CEP126 CEP164 CEP350 CEP63 CERS1 CERS4 CFAP300 CFAP68 CFAP90 CHCHD5 CHD9 CHML CHST1 CISD1 CITED1 CITED2 CLASP2 CLCN3 CLDN1 CLDN9 CLPB CLSTN2 CLTA CNBD1 CNGA1 CNNM2 CNPY3 COA4 COA6 COA7 COG1 COIL COL11A1 COL12A1 COL28A1 COL2A1 COL6A2 COMMD7 COMTD1 COPS8 CORO6 COX14 COX4I2 COX6A1 CPEB3 CPNE7 CPOX CPSF6 CRACDL CREB3L1 CRIP2 CRISPLD1 CRLF3 CRNKL1 CSF3 CSMD3 CSTF1 CTCF CTDSP1 CTF1 CTH CTNND1 CTSB CUEDC1 CUX2 CXCL17 CYB5R2 CYB5R4 CYBRD1 CYP24A1 CYP2B6 CYYR1 DARS2 DCAF13 DCAF4 DCAF4L2 DCAF5 DCN DDIT3 DDOST DDX39A DDX50 DEDD DEGS1 DENND4A DERA DESI2 DGKB DGKZ DHCR24 DHFR2 DHRS2 DHRS7B DHRS9 DHX40 DLGAP4 DMXL1 DNAJB1 DNAJB8 DOCK1 DOP1B DPY19L1 DSP DST DSTN DSTYK DUS1L DUSP1 DUSP12 DUSP5 DUSP6 DYRK1A DYRK2 E2F6 EDARADD EDN1 EEA1 EFCAB14 EFNA5 EHBP1 EHF EID2 EIF2B5 EIF3G EIF4A3 EIF4B EIF4E2 EIF5 EIF5A ELF1 ELF3 ELK4 ELOVL3 ELOVL6 EMC2 EMP2 ENPP2 EPB41L4A EPB41L5 EPHB3 EPOR EPS15L1 ERBB3 ERC1 ERO1A ERP29 ESR1 ESRP2 ESYT1 ETF1 EXOC6 EXOSC10 FAM110A FAM120AOS FAM13C FAM181B FAM193A FAM20B FAM3C FAM9C FASTK FASTKD1 FASTKD4 FAT1 FBXO11 FBXO32 FDFT1 FDPS FGD3 FGF3 FIGN FNDC3B FNIP1 FOS FOXA1 FOXE3 FOXJ3 FOXO3 FPR3 FRA10AC1 FRMD4A FRRS1 FRS2 FSBP FSCB FSIP1 FTO FUT5 FUT9 FXR1 FYRD1 G3BP2 GABPB2 GABRG3 GALNT17 GALNT7 GAPVD1 GARIN4 GATA3 GBGT1 GCLC GCM1 GCOM1 GDF15 GDF6 GET3 GH1 GIN1 GJB1 GLIPR1L1 GMPR GNA12 GNAT3 GNG5 GNL3L GOLT1A GOPC GOSR2 GPATCH8 GPR108 GPR132 GPR151 GPR160 GPR4 GPR84 GREB1 GREB1L GRHL2 GRIK4 GRK4 GRM3 GSE1 GSR GTF2I GUK1 GYPC H2AZ1 H3-5 H4C8 HABP2 HACE1 HDAC7 HECTD4 HEG1 HELB HEMK2 HES1 HEXIM2 HGD HGF HGSNAT HHAT HIGD2A HILPDA HIPK3 HMBOX1 HMGCR HMGN1 HNRNPF HNRNPM HOMER2 HOOK1 HPD HPS4 HRC HSD17B12 HSD17B2 HSPA13 HSPA8 HSPB1 HTR5A HTT HUS1 HUWE1 HYCC1 ICA1 IER5 IGFBP4 IGFBP5 IGSF23 IL23R ILF3 INCENP INMT INPP4B IPMK IQCJ IQCJ-SCHIP1 IRF2 IRF2BP2 IRF2BPL IRF9 IRX3 ITGB5 ITIH6 IVNS1ABP JADE1 JADE3 JARID2 JKAMP JPH2 JUP KAT6B KAZALD1 KBTBD3 KCNA2 KCNC1 KCNC3 KCNH1 KCNH8 KCNK2 KCNK5 KCNMA1 KCNMB2 KCNQ5 KCTD3 KCTD6 KDM2B KDM3A KDM4B KDM7A KIF13A KIF13B KIF4B KITLG KLF4 KLHL38 KLK13 KMT2A KPNA2 KRAS KRCC1 KRR1 KRT18 KRT78 KRT8 KTN1 LAPTM4B LARP4 LARS1 LBH LCOR LGALS8 LGI1 LGSN LITAF LLGL2 LMO2 LMO7 LPIN3 LPP LRIF1 LRIG1 LRIG3 LRRC49 LRRC4C LRRC73 LRRN1 LRRN3 LRRTM3 LRSAM1 LTBP3 LURAP1L LY96 LYPLAL1 LYZL1 MADCAM1 MAFB MAGEF1 MALSU1 MAP1LC3B MAP2K6 MAP3K14 MAP3K3 MAP6D1 MAPK9 MARCKS MATN4 MBOAT1 MDGA2 MDH1 MDM4 MED13L MEF2D MEIG1 METAP1 METTL18 MFSD2A MGP MID1 MISO1 MKI67 MKX MLXIP MMADHC MMD MMP16 MMP20 MPDZ MPHOSPH6 MPP7 MPPED1 MRPL48 MRPL52 MRPS23 MRPS27 MS4A14 MS4A7 MSANTD4 MSL1 MSX2 MTAP MTMR14 MTRFR MUC19 MUCL1 MUSK MVB12B MYO10 MYO1F MYOF MYRIP MYZAP NAA35 NAALADL2 NAMPT NARS2 NBN NCAM2 NCEH1 NCOA3 NCS1 NDST4 NDUFA11 NDUFB7 NDUFS2 NDUFV1 NEDD4L NEK10 NEMP2 NETO2 NFATC2IP NFE2 NFIA NFIB NFKBIA NFX1 NFYC NGDN NHLRC1 NIBAN1 NINJ2 NKAIN1 NKAIN3 NLGN1 NMBR NNMT NOCT NOD2 NOL3 NOVA1 NPAS4 NPHP1 NR2F1 NR2F2 NR3C1 NRIP1 NRL NT5C1B NT5C1B-RDH14 NTN4 NTRK1 NUDT3 NUDT9 NUPR2 NYAP2 OAZ3 OC90 OLFM1 OR1I1 ORAI3 OSBPL9 OSGIN2 OTUD3 P2RY2 PABIR2 PABPC4L PAK2 PALM PANK3 PANX2 PAPLN PARD6B PARG PATJ PAWR PBOV1 PCDH10 PCDHA11 PCDHA5 PCDHB11 PCSK4 PDCD6IP PDE8B PDZK1 PEDS1 PEDS1-UBE2V1 PEX11B PEX13 PEX16 PEX5L PGAM1 PGCKA1 PGLYRP2 PGS1 PHACTR1 PHACTR2 PHACTR4 PHF20 PHF21A PHLDA3 PIEZO1 PIK3CA PIK3R1 PIP PIP4K2C PIP5K1A PKHD1 PLAAT2 PLCD3 PLCE1 PLD2 PLEKHF2 PLEKHG7 PLEKHH3 PLPP3 PLPP7 PLXNC1 PMF1 PMF1-BGLAP PMM1 PNPT1 POLA1 POLR3B POM121L12 POU2F3 POU5F2 POU6F2 PPA1 PPARD PPFIBP2 PPIAL4G PPM1K PPM1L PPP1CC PPP1R15A PPP1R2 PPP6R3 PRCP PRDM1 PRDM10 PRDM2 PREX1 PRICKLE3 PRKAB1 PRKCE PRLR PRORP PRP4K PRR13 PRR20C PRRC1 PRRC2B PSMA6 PSMC6 PSPH PTGES PTMA PTP4A1 PTPN1 PTPN12 PTPRD PTPRF PTPRO PTS PYY QSOX1 RAB11A RAB1A RAB2B RAB39A RAB3GAP2 RACGAP1 RAD51B RAG2 RALGAPA2 RALGDS RALGPS2 RALY RANGAP1 RAP1GAP RAP2B RASD2 RBBP8 RBM17 RBM39 RBM47 RBMS1 RCC2 REEP5 REL RELCH RELT RERG RESF1 REV1 RFFL RHOB RHOH RIMS2 RIN2 RIOK1 RIOX2 RIPOR3 RLF RMND1 RNF121 RNF133 RNF145 RNF26 RNF43 RNF7 ROBO2 RORB RPAP1 RPL22L1 RPL27 RPL3 RPL35 RPN2 RPRD2 RTBDN RTN1 RTN4RL1 RUNDC3B RUNX1T1 S100A9 S100G S100P SAT1 SATB1 SC5D SCAF11 SCAND1 SCGB1A1 SCIMP SDE2 SEC14L1 SEC63 SELENOK SEMA3C SEMA3D SEMA4B SENP1 SERINC2 SERPINI1 SETD7 SFMBT2 SFXN5 SGK3 SGMS1 SGMS2 SGPL1 SGSM2 SH2B3 SH2D4B SH2D6 SHB SHC1 SHF SHFL SIAH2 SIDT1 SIGLEC16 SIL1 SIPA1L3 SIRPB2 SKA2 SKIL SLC11A2 SLC15A3 SLC16A6 SLC19A2 SLC1A1 SLC1A2 SLC26A7 SLC29A2 SLC30A1 SLC30A6 SLC35A2 SLC35F2 SLC36A4 SLC38A1 SLC38A2 SLC39A13 SLC40A1 SLC43A1 SLC45A1 SLC45A3 SLC45A4 SLC46A3 SLC4A1AP SLC5A12 SLC60A2 SLC66A1 SLC8A1 SLC9A1 SLC9A7 SLIT1 SLITRK6 SMAD7 SMARCA5 SMARCE1 SMIM12 SMIM17 SMIM3 SMYD2 SNAP29 SNN SNRK SNRNP70 SNX30 SNX8 SOAT1 SOCS2 SORBS2 SORL1 SOWAHA SPAG17 SPEF2 SPHK1 SPMIP3 SPOCD1 SPON1 SPRED2 SPRY2 SPTBN5 SPTLC2 SRF SRGAP1 SRP9 SRRM1 SRSF1 SRSF6 SS18 SSR3 ST18 ST3GAL1 ST3GAL2 ST6GAL1 ST8SIA1 STAC2 STAM2 STAT2 STAT3 STIM2 STIMATE STIMATE-MUSTN1 STMND1 STOM STPG4 STRADA STX6 STXBP6 SVIL SVOP SWI5 SYDE2 SYP SYT12 SYT4 SYT7 SYT8 TAB3 TACC1 TACSTD2 TAGLN2 TARS2 TBL1X TBL1XR1 TCL1A TECTA TENM3 TESK2 TEX14 TEX264 TFAM TFAP2C TFAP4 TFEC TFPI2 TGFB2 TGM6 TGM7 TGOLN2 THADA THAP1 THBS1 THEM4 THOP1 THUMPD3 TIMM9 TJP2 TLCD5 TLE1 TLE3 TLR2 TM2D2 TM9SF3 TMEM128 TMEM135 TMEM141 TMEM160 TMEM210 TMEM218 TMEM260 TMEM267 TMEM87B TMEM92 TMEM94 TMPRSS4 TNFSF8 TNFSF9 TNK2 TNP1 TNRC18 TNS3 TOB1 TOB2 TOGARAM1 TOMM34 TOMM40 TOP1 TOPBP1 TP53 TP53AIP1 TP53BP2 TP53I3 TP63 TPBG TPPP TPR TRA2B TRAF1 TRAF3IP3 TRAM1 TREX1 TRIM14 TRIM24 TRIM33 TRIM55 TRIM62 TRIM67 TRIP12 TRPS1 TSKU TTC21A TTC23L TTC7A TTC9 TTC9C TTLL5 TUBB4A TULP4 TUT1 TXLNG TXNRD1 TYRP1 UACA UBA52 UBE2D3 UBE2E2 UBE2H UBE2V1 UBE3D UBFD1 UBP1 UGCG UHMK1 UMAD1 UNC119 UNC119B UNC5A UPP1 UQCR10 UQCRHL USP3 USP43 USP9X UVRAG VAV2 VCAN VEPH1 VPS13C VPS37C VPS51 VRK2 VTCN1 VWC2L VWDE VXN WAC WAPL WBP1L WDCP WDR13 WDR25 WDR43 WDR74 WDR75 WDR77 WHRN WIPF3 WIPI1 WNT11 WNT8B WWC3 WWOX XBP1 XKR9 YIF1B YY1 ZBTB20 ZBTB37 ZBTB38 ZBTB39 ZBTB4 ZBTB40 ZBTB7A ZC2HC1A ZC3H6 ZCCHC8 ZDHHC17 ZFAND3 ZFAND4 ZFHX3 ZFP36L1 ZFPM1 ZGRF1 ZHX2 ZKSCAN1 ZMAT4 ZMIZ1 ZMYND8 ZNF195 ZNF26 ZNF281 ZNF322 ZNF341 ZNF343 ZNF362 ZNF365 ZNF433 ZNF451 ZNF503 ZNF518A ZNF608 ZNF609 ZNF613 ZNF616 ZNF619 ZNF648 ZNF675 ZNF703 ZNF704 ZNF764 ZNF786 ZNF91 ZSCAN12
